Gene lists read by software from the paper's tables and supplementary files (Rummagene). Names were converted to human gene symbols, whatever the organism studied; row order is not kept.

Genes (5): HSPA1A, HSPA1B, HSPA5, HSPA6, HSPB3
Column: 12010_2024_Article_5094.nxml-Table_2-Gene_Symbol

Paper: PMC11953221
